Paper: PMC3628087
Gene lists read by software from the paper's tables and supplementary files (Rummagene). Names were converted to human gene symbols, whatever the organism studied; row order is not kept.

Column: elife00534s001.xlsx-C-Primers_used_for_APOBEC_RNA_RT-PCR
Caption: in each chromosome and transformants without any multiply mutated chromosomes (5/40) are not depicted. **Supplementary file 1B**  (A) Catalogue of yeast mutations. (B) Singlet and kataegic C:G mutations in yeast transformants. Kataegic mutations in all yeast transformants, are defined as those mutations that form part of a group of at least 5 mutations in which each mutation is separated from its downstream neighbour by ≤8.5 kb. All other mutations (including those that constitute the sole mutation on an individual chromosome in a particular cell) are classed as singlet mutations. (C) Primers used for APOBEC RNA RT-PCR.DOI: http://dx.doi.org/10.7554/eLife.00534.015
Genes (8): APOBEC1 APOBEC3A APOBEC3B APOBEC3C APOBEC3D APOBEC3F APOBEC3H HMBS
